Paper: PMC4863623
Gene lists read by software from the paper's tables and supplementary files (Rummagene). Names were converted to human gene symbols, whatever the organism studied; row order is not kept.

Column: sph001160030sd5.xlsx-Supplemental_Dataset_2_txt-Unnamed_0
Genes (402): CDHR5, SORCS2, ACSM3, SLC10A1, FAM8A1, RCL1, CXCL3, ABHD2, C1S, NUAK2, RNASE4, CPM, TM4SF20, CREB5, FZD4, PLEKHA6, ACADSB, YPEL3, PECR, ANGPTL4, GSTA2, ETFRF1, H4C3, RGCC, SPX, ERBB3, CCN1, CCDC154, PLAUR, CCDC170, NUAK1, ANXA9, ANKRA2, MORN3, DIO1, ADM2, ITIH1, DUSP5, IL1RAP, PDZK1IP1, PLIN4, KYNU, HBEGF, HSD17B14, ADARB2, CEP126, SMLR1, ATP8B2, NHERF4, SGK2, HRG, TESK2, TNS4, DEFB1, ABTB1, GPA33, DGAT2, ZMYND15, ADRB2, CDKN1C, ANKRD1, DUSP26, TUFT1, DUSP6, N4BP2L1, H4C4, DQX1, UGT2A3, CHRDL2, NXPH3, IYD, MYLK3, PTGS2, CPED1, SNAPC1, ANKRD33B, KCND3, H2AC21, SLC2A2, SLC23A3, LGR4, ABCA5, TOM1, HMGCS2, SEPHS2, UNC5A, ATOSA, SLC38A3, SLC25A20, ALDH1A1, FGG, EXOC3L4, CD7, LGSN, PHGR1, FOXA1, IGFBP7, GJB1, RAB3IL1, A1CF, APOA1, PBXIP1, IRF2BPL, OR2I1, MYADM, HTR1D, F7, CXXC4, PREX1, IL6R, PLA1A, PSD3, FLNA, ACOT12, AQP3, ULK1, PMEL, RAB27A, ADH4, APOBR, MIA2, DAW1, SLC22A9, OSR1, SLC25A25, ACSS1, GALM, SELENOP, EML6, NFIA, LOX, GPC5, NDRG1, HMOX1, ACTG1, SAMD4A, RPS6KL1, LUM, EFNA1, NR2F2, PRRG2, CCL20, SLC16A9, HCN4, SPTLC3, NR3C1, DACT2, AKR1C2, BLVRB, OIT3, FAXDC2, SLC16A7, FAM20C, DEPTOR, HP, CDC42EP1, YIPF7, NGFR, KLB, SPINK1, CDC42EP4, PPARA, REEP1, CEBPB, ALB, FER1L5, FRAT1, TM4SF1, TCP11L2, HEPACAM2, SLC38A4, EDN1, IPMK, NR4A1, FMO5, ATF3, RGS2, CAT, CNN1, STATH, GAS2, MINDY1, GPRC5A, ATP10B, DBP, ARRDC4, JPH2, AIG1, ADH1B, IRAG2, SLC16A10, RND3, AMDHD2, SULT2A1, SLC25A42, KLHDC2, BCL6, SLC23A1, EPOR, TNFRSF12A, ENTPD8, NTF4, TMT1A, TCIRG1, KL, AGT, LDHD, ERICH4, CYSRT1, L1CAM, SERPINC1, PPEF2, NCOA7, SERPINA1, NPR1, RAB30, PDZK1, SERPINI1, PGPEP1, XPNPEP2, PLEKHO1, NFKB2, MUC17, PNRC1, SLC5A9, SNCA, GSN, APOA5, LMBRD2, GBP1, GDF3, LIF, SMPD1, ACSL5, PDLIM3, COL4A3, NUPR1, OAT, SLC10A5, SMIM14, FGFR2, ANGPTL3, NYNRIN, YPEL5, PTGDR2, SESN2, MAF, MAT1A, FOXN3, DUSP4, PHEX, LRRC7, GABRB1, KLC4, CA5A, ST6GAL1, H3C2, SOX6, ORM2, EPN3, G0S2, A2M, ZNF460, H1-3, TCN2, LAMC2, MGAT3, RHEX, HERPUD1, ELAVL4, APOM, WNT5A, H1-5, ZYX, RHBG, MXD4, SCML4, BMP2, ARRDC3, JUN, CLDN3, SPON2, SERPIND1, SSTR1, DHRS3, CDH16, C1orf115, BIRC3, H4C8, SERPINE1, EHHADH, SERPINF1, EREG, SHF, FOXO4, AKR1C3, RASSF5, THBS1, GATA4, SIK1, KLF6, CLDN19, CTSS, CLIC5, H4C5, PRR15L, DUSP15, TRIM3, LRRC2, PROS1, CIDEB, KRT4, RNF224, PEG10, SYT15, UBASH3B, NES, H3C10, PCDH10, NATD1, LCN12, F10, NPPB, BNIP3L, IRX3, AMACR, PDGFRB, PLK3, NTSR1, BNIP5, KLHL24, TMEM92, C5, RNF128, HSD3B7, VCL, FHL2, RAB37, AHSG, CCKBR, ANK2, BCAS1, CES1, AMHR2, CALCOCO1, TXNL4A, RDH5, H1-4, CPVL, OSBPL6, KLF10, KDM6A, KAZALD1, PAH, GPRASP3, MR1, DRD2, C1R, DEGS2, GALNT1, TXNIP, ACSF2, SLC46A3, SLC38A11, CILK1, AQP7, GLTPD2, FOXD2, EGF, IFIH1, GPCPD1, TMEM86B, RELB, EPHA2, MAFF, PHLDA2, MFAP3, ATG2B, KLF15, YPEL2, BMF, CPE, SERPINF2, ABCA1, CSRP1, SMPDL3A, SARDH, TNFSF4, MDGA1, URAD, MEGF9, GPC3, TFEC, SLC16A3, FBP2, IER3, LPAR5, APOL6, COL4A4, FOSL1, NOX4, DUSP8

Column: sph001160030sd6.xlsx-3Dmock_versus_3DCVB_DESeq2_txt-Unnamed_0
Genes (213): DPH2, EEF2KMT, RRP36, ABCF2, PINX1, EPHB2, ZNF853, SLC44A2, CCT2, KLF16, SLC35F2, NUDC, PRKAR1B, PGAM5, ADORA1, ORC5, AMD1, BYSL, ADRM1, PPIL1, LLPH, ZNRF3, C12orf43, SLC2A8, LOXL3, TIGAR, MRM1, DDX10, GPATCH4, MMACHC, PUS1, RRP15, EXOSC4, NIP7, MFAP3, MRPL47, TBX2, HNRNPAB, BRIX1, NOL11, IRAK2, LYAR, ID1, COMMD8, ODC1, RRP12, EPHA2, PDRG1, PHLDA2, TOMM40L, METTL1, RPP40, TRIAP1, TANGO6, FKBP5, TRMT10C, CCDC137, SLC27A4, CHAF1B, MRM2, GINS3, ALKBH8, DKC1, ALDH1B1, SPRY4, TUSC2, UNG, FOXQ1, DHX37, XKRX, PLK2, ZNF232, GFUS, EGR1, CXCL3, CHAMP1, NLE1, WDR4, KBTBD8, AMER1, POLR2F, CTSC, POLR3H, LEO1, CYB561, RRP1, DUSP2, SLC19A1, DUSP15, PYCR3, MAK16, ARRDC4, TIMM10, DCLRE1B, MPHOSPH6, NCOA5, ARMC6, PAK1IP1, TP53I3, CCDC86, TOE1, PHF23, ZNF593, EDN1, SLC12A2, GAR1, DKK1, RPP25, COA7, PSMC3, HES6, POP1, PPRC1, CDK5R1, SLC43A2, C8orf33, RPUSD1, SNRNP25, EBNA1BP2, QTRT2, PNO1, TIMM8A, DDX19A, GRWD1, TRMT6, RNF25, MYC, PA2G4, FJX1, CDC25A, ALG1, RRS1, ZNF786, CSTF2, WDR46, FNDC5, POLR1B, UBIAD1, PSPC1, HEATR3, WDR77, POLR3G, NOP58, FOSL1, IBA57, TOMM40, NOP2, ZNF777, TFB2M, SRSF3, TLCD1, NOC4L, MRTO4, LCMT2, ERVMER34-1, CHAC2, PES1, KLF10, CCL20, WDR43, ANKRD33B, DDX49, TCF7, BMP7, PDCL3, NBN, NOP16, ARRDC3, SLC39A8, PDE12, SLC38A12, SURF2, RRP9, DNAJA1, TIPIN, SRSF2, MRPS11, AEN, CENPB, NOL6, PSEN2, UTP14A, REG4, PRMT6, RASL11B, HNRNPM, RHOB, SLC25A22, ZMPSTE24, TP53RK, BRMS1, BEND3, LTV1, SCGN, ZNHIT2, IFT56, C1orf216, NGFR, FAM111B, DDX20, NUFIP1, MPV17L2, RABEPK, AKR1B10, BCL7A, AIMP2, NOP14, NOP56, ATAD3A, HSPBP1, URB2, SRSF7, PSME3

Column: sph001160030sd4.xlsx-Sheet1-Gene
Genes (1329): ZNF577, EPN3, FAM174B, IGFBP7, PLB1, PMEPA1, APOA4, CTSO, TNFRSF10D, DKK1, ALPG, MPDZ, PLBD1, NRN1, CADM1, NRM, CCDC198, GRAMD1B, ATP7B, BNIP3, SCARA3, FERMT2, RNF223, FADS6, MPZL3, MRPS11, TNNT2, SYNE1, MYO15B, RHOV, TM4SF20, SLC5A1, ADAM23, EML6, PACSIN1, PKLR, JPH2, FAM161A, OXCT1, KCNK15, GUCA1B, ANKRD24, SLC6A4, WSB1, TMEM86B, GNRH2, GPRC5A, PNISR, BTN1A1, CYP2W1, DUSP6, GRAMD2B, NDRG1, PGK1, NXPH4, TCAP, KIAA1217, ASPRV1, NLGN3, TSPAN11, APOBEC1, PTK6, CEL, ARHGAP27, PPARG, ALDOC, BGN, IFT57, SGK2, ACKR3, ELOVL6, PAMR1, SLC37A2, GLUD1, CCNB1, C3orf80, PFKFB4, CPA6, RAP1B, FJX1, GPR20, ATP8B2, RAD51C, C4orf36, HK2, KDM3A, TLN2, TMEM150B, ITGB7, SLC26A2, SNRNP25, GPR160, BAIAP2L2, C1R, LIMD2, ALDH2, ALDH6A1, SULT1B1, NIN, MFF, FAM131C, EFNB3, PRKACB, CYP26A1, NKX3-1, GPA33, MEP1A, CD3G, DRD4, C3orf70, FECH, SLC22A17, PLTP, SERPINE1, AP4S1, MUC12, LGALS14, TMIGD1, COL4A3, SPAG4, RINL, CRYM, CCDC3, AGXT2, MED20, ACTG2, CRACD, HSPA12A, MPZL2, COL4A6, LIPG, ARLN, GBP2, SLC52A3, S1PR5, FAM13A, STYX, PSMB10, ASS1, TXNIP, PKP2, TOX3, MYL5, GCGR, PIK3R5, SLC16A3, PDE10A, TNFRSF12A, CYP2J2, TACSTD2, GUCA2B, TTLL6, NID1, RAMP2, FRMD1, ENKUR, HMGN2, BCL2, SYT2, CP, HABP2, CKB, KIF5A, FAM13C, CSPP1, BNIP3L, CD244, ALDOB, WDR91, CPS1, CYP27A1, P2RY1, C4B, PALD1, IL32, TSPAN5, SULT1C2, SERTAD4, CCKBR, H2AX, ITGB4, FAM151A, RBP3, GNAL, ENTPD2, NKD1, DNAH8, GPR39, MTMR11, SDF2L1, PRKX, NR1H4, DAW1, LGR5, SLC35D3, CTBP2, SYP, CCDC138, C3, HMCN2, PDZD7, SYT13, ANGPTL3, SLC44A2, TENT5A, CHST9, TLR3, RRAGD, CCDC106, TBPL2, MUC13, AKR1B10, TSPAN32, CTSZ, TACC2, CRABP1, IL1B, SLC30A10, SUSD4, EPHX1, SCN9A, COL5A1, TMEM240, PEG10, CELF3, KLF2, TMEM63C, BTN3A2, PLXNC1, TCF4, CD14, UNC13C, POU2AF3, HIVEP2, EGLN3, MED21, CREB3L1, MYL7, KLK1, SLC30A2, TMEM97, S100Z, CXCR4, RAB11FIP5, INPP5J, FAM131B, SLC22A4, DRICH1, FOS, AK8, SORBS1, MICAL1, RIMS4, TUBB6, CHRNA5, PFKFB1, KRT20, USP49, SLC17A4, SLC3A1, SSTR5, KCNG3, TTC39B, GAS2L1, RCBTB2, SFRP5, BMP2, RHOF, APLN, NT5E, S100A13, GABRA3, COL6A2, ADGRL2, CA12, LPIN3, RARB, B4GALNT4, PCNX4, SORL1, CTSC, BCAS1, DQX1, LCT, LARGE2, TMEM176A, ANKRD37, BEND7, MRAS, GUCY2C, ZFP36, DCBLD1, ARHGAP10, UGT2A3, ATP6V1B1, PPP1R3B, AP5S1, CAMK2N1, SFI1, RNASE6, PPT2, SLC10A2, ERAP2, APOL1, ALAS2, EBF4, BCAT1, TNNT3, TBC1D19, DNAH1, AGT, SMIM24, UNC93A, SIRPA, HHAT, CYP4X1, ANKZF1, CRELD2, GDPD4, POFUT4, PIK3AP1, CD320, CDH23, COL9A2, FBXO30, FMO5, IKBIP, AQP12A, CCN4, ETHE1, PARVA, ITLN2, SLC1A3, GLDN, TINCR, NAV2, HACE1, LMF1, CLTRN, SERPINF1, HPN, XYLT1, LYPD6, MLXIPL, DCST2, CHRM3, SLC39A6, ADGRB2, PRELID2, UPK1B, BCAN, IFT27, PIWIL2, EIF4A2, CFAP144, SLC4A4, DGKK, EFNA1, HPDL, IGFL2, PRLR, MYL3, MATN2, BHLHE40, NAGS, OSBPL6, MALRD1, IGFBP6, SENP8, FZD2, PAIP2B, PKD2, DCPH1, POLR2L, MGAT5B, RNF112, EGF, SLC37A1, TEP1, SCAMP5, TNFAIP8, CDKN1A, SP8, UPK3A, AIF1L, GAMT, ARAP3, SLC44A4, ACP3, VIPR1, GSDMB, DST, STMN1, HIF3A, TG, PDE8A, LENG8, HS3ST3B1, UNC13D, CYP17A1, PMP22, TLDC2, BFSP1, DAG1, CLRN3, ENTPD5, ETNK2, HEATR5A, ALDH3A1, BATF2, TMEM37, AOC2, RNF24, SAXO4, HEPH, SIAE, APOL2, RASGRF2, DAB1, SERPING1, SERPINC1, SEMA5A, ADRB2, GRB14, RAB6B, AMOTL1, APCDD1, GNB5, ANKRD9, APOA2, NDNF, ARHGAP28, TMEM198, LGI2, TENT5B, MDFIC, SERPINA12, IGDCC3, CBS, PSG9, FAM171B, C1orf105, ESYT2, CCDC184, CNTFR, WNT5A, KRT15, TBC1D12, RBM24, IFT25, XPNPEP2, HHLA2, ROR1, PSMB8, TBC1D7, SP5, TUBA4A, SCNN1A, FBN3, ATP10D, STS, FAM13B, IL2RG, ALOXE3, DAO, SLC10A4, GDPD5, FBLN2, SLA, AGPAT4, PVR, TTR, LYZ, FMNL3, APOBEC3D, MASP1, SLC1A7, CDH17, MYO1A, ADARB2, SH2D4B, CHST15, PTPN13, SPAG6, IGFBP2, CENPF, AOC1, ARHGAP26, RIDA, ALDH1A1, ZNF827, EMILIN2, MAPK11, PCDH1, GREP1, MPP2, QKI, GPR157, S100G, DCST1, ETS2, PDK1, BIRC3, SH3PXD2A, NDST4, RASSF8, KLF4, DSTN, IL34, G6PC3, JDP2, WIPF3, ATP2B3, WNT10A, TRIM9, HMGA2, FREM2, BLMH, CCDC34, BLCAP, MYH15, NCKAP5, TMEM176B, UTS2, CAMK1, GPR15LG, LCN15, SLC17A1, RP2, KL, CHST7, MYOM1, EPHA4, GNG4, MPZL1, ANGPT1, ABI3BP, TOE1, FKBP5, DNAH2, ELF3, RARG, LDHA, HNRNPU, SRL, CHPF, ATP1A2, ITGA1, PTPRE, CAPN3, ALOX5AP, ANO4, GPR83, LRRC66, PIMREG, EXD3, WFDC2, LGR6, CYP3A5, PDGFRL, ARRDC4, GABRB1, CYP2F1, IL36G, SALL2, PITX1, LRP11, SLC12A2, GALNT9, CEBPD, GBE1, TFF1, EDA, RND2, ARHGAP45, BNIP5, TENT5C, HAUS7, RNF186, PARM1, RBP1, DUOX1, TRIM40, DZIP1, STAB1, NAT2, FAM3B, SCIN, CIART, EXTL2, FLVCR1, NUPR1, THSD7A, SEMA3A, UGT2B7, TPM4, ANK1, PRKCQ, PNMA2, C19orf38, TNFSF15, MT1F, KLF7, ERVMER34-1, DRAM1, AGFG2, CHRNA4, RHEX, HOXA7, EBI3, PBLD, GLCE, LAMP3, CST5, THSD7B, SLC39A2, NAALADL1, G6PD, CCNG2, PTPRD, TNNI2, TMEM229B, SV2A, SIGLEC12, GDPD3, SLC6A8, CCDC141, APBB1, CDH4, ADSS1, MNS1, DYRK1B, ALS2CL, ASIP, ABHD4, NOL3, CNN3, TSPAN4, ENGASE, GPR35, CHRNA2, NRIP3, CDC42EP3, GEM, BTNL3, PSCA, SACK1E, MAPK12, CLMN, DRD2, NUGGC, CTNNBIP1, PLEKHG4B, COL17A1, KRT4, EHHADH, FAM43A, RPE65, COMMD8, PLCD3, UNC5CL, UGT2B11, GDF7, GUCA2A, PAM, BTBD3, CFAP65, PLD1, ZNF267, ALDH3B1, ARHGAP20, ARHGAP22, LRRC3, AGR3, SLPI, RNF183, FXYD5, WDR54, MAP4K4, LARGE1, DCLK2, IRX3, TBX10, CYP2C19, NR1I2, RTN2, STIL, ENPP3, SHH, RHBDL1, BTN3A3, ANKRD40CL, AQP10, IRX5, BTBD16, TCF7, CCL28, LRP2, CCKAR, ZFYVE28, RARRES1, LHX2, SLC5A11, RETSAT, CLDN16, PIR, NAA40, TRIM29, GK, FN1, PTN, TFF2, KLB, CGREF1, ATP1B2, TMEM52B, USH1G, FSTL3, QPCT, TAPBP, IFITM10, CAB39L, EMP2, MXI1, CHST14, PITPNM2, FAM222A, IL3RA, REG4, ARFGEF3, AOX1, ADI1, CLSTN2, TRPC6, TRIB2, MBL2, MELTF, FAM156B, RASD1, GRIN2B, SLC51A, PLEKHS1, KCTD3, KCNK5, HIGD1A, CEACAM1, B3GNT6, MRO, EPSTI1, WWC2, EMX1, SIK1, ZNF84, RILPL2, ARL14, P3H3, EMX2, LOX, TMEM141, P4HA1, DSCAML1, LGALS3, SLC35B4, FLNC, MYBPH, FARP1, DACT3, TMC7, PSAT1, LRRC7, DNAJC15, ERP27, GBP1, MRAP2, CLU, SLC26A3, ADAMTS15, MYO9A, SMARCD3, APOC1, NEURL1, ANXA13, SERPINB6, UNC5B, TM2D2, SHISA6, SULT1E1, GOLGA8A, NAALAD2, INSIG2, SHBG, MLLT6, AKR1B1, PNCK, WASF1, LRP1, C11orf86, CASP5, CFL2, SRMS, GPX3, FGFR2, MYO5A, KLF15, TSPAN1, ACE2, HS3ST1, C19orf33, MEIS1, PCLAF, MST1, BIRC5, JCAD, PIERCE1, CDK6, PDGFRA, CA2, ARHGAP29, MYH7B, SLC36A2, PXDN, ZG16, PSD2, BMP7, FRY, TEX30, JAML, GRK4, EMP1, TLL1, SMYD2, ADCY7, LTB, FOXA3, B4GALNT3, CDK18, OPTN, PRSS3, CLMB, ACOT11, SCN1B, SLC7A9, FBXW12, RAB36, GCKR, RBCK1, MID1IP1, C8orf58, SPX, BEX3, TBC1D4, SMPD3, DCXR, HAVCR1, P3H2, CLC, SPHK2, DPYSL3, ENHO, DUT, BIRC7, C1orf216, VAV3, GPR161, AP1S3, PADI2, MGLL, FRS2, FOXM1, CYB5A, B3GNT3, HSPA2, DCDC2, LAPTM5, SPTSSB, ADGRD1, OLR1, PCYT1B, P2RX1, SOAT1, DYNC2I1, CCDC80, TNS3, VEPH1, MSR1, SUSD2, FRMD4B, SLC28A1, ACAT2, PSD, ITGA9, CUBN, P2RX4, LMX1B, IL22RA1, POGLUT3, TFCP2L1, CPN2, ADM, GRHL1, OTOF, COLGALT2, FBXO32, GPRASP3, HSF2BP, LIMCH1, MFNG, SLC7A5, SEMA6A, KCNAB2, ABCB8, CEACAM20, SAE1, HSD17B10, CCDC170, ST6GALNAC1, PTPRR, MOCS2, TFAP2C, TUBAL3, COTL1, GGCX, ZNF862, PLAC8, HNF4G, PRODH, CEACAM18, LOXL4, PRXL2C, ANO1, PHLDB2, RNF19A, TERT, ALDH4A1, PDK3, LRRN4, PIGR, AQP12B, CDH16, CTNNAL1, ADAM19, AQP3, TNFSF10, SNX21, NEBL, MGAM, GLDC, SCARF1, SACK1D, SLC28A3, FSD1, PALM, GALNT3, ACSL1, TMEM151A, ERC1, RGS2, LGI4, PGM5, TWSG1, USH1C, NPR2, KLF12, EGR1, CEP78, PRR15L, KLF10, ABCA12, LTBP4, MDGA1, ZNF488, SEMA3G, MS4A10, LAMA1, DOCK9, BMX, KIAA0319, EXPH5, GDPD2, NID2, PARD6A, PCDH12, DUSP5, COL11A2, MYRFL, MED12L, FSIP1, BAAT, DKK3, PLAUR, PLA2R1, WNT11, SP100, KCNK10, MICALL2, C1S, PLEKHH1, INHA, TRIM21, AMIGO2, AMOT, EIF4EBP1, SDCBP2, FCAMR, CNP, ADORA1, PCK1, PGC, SLC38A4, LAMC2, COL2A1, SETBP1, CD99, STMN3, GIPC2, NTAN1, SLC25A21, SLC39A4, RASL11B, RHOU, ALDH7A1, TDP2, HLF, EIF4E3, MTTP, CDHR2, APOL4, C6orf141, MUC17, WWOX, APOD, ERICH4, UGT2B4, PAPSS2, ITGB6, AKAP7, GABRA2, SLC26A6, MCAM, SMPD1, GSTM2, RIMS1, PTPRB, GUSB, GCM1, KCNN4, HYAL3, FOXJ1, HLA-F, CLIC5, RAB15, MSX2, IRAG2, HINT2, CMBL, SMOC1, DPEP1, PAG1, SMTNL2, RALGDS, KCNQ1, PDE4D, ITLN1, LGI1, C2CD2L, HOXA13, SLC5A9, HOXA1, MAP3K3, SYNM, PIGZ, AMMECR1, RNF39, SERPINB9, SLC2A1, CIDEC, GADL1, TMEM65, CYP2C9, DEPDC7, SERPINE2, SFXN3, PIK3IP1, KIF20A, STC2, DUSP8, BHLHE41, THBS1, SAMHD1, LASP1NB, UTRN, ANPEP, HIPK2, NEDD4, VNN1, SAXO6, TMCC1, MTSS2, PNPLA1, COL7A1, SPOCD1, ACADSB, SP6, HTR1D, TMEM178A, EPS8L3, CAST, UGT2B15, ASXL3, GLS, GPR176, PLXNA2, STK32B, MUC20, FOXQ1, CRYL1, PARP12, SCTR, SIPA1L2, KITLG, GFRA3, SI, UCHL1, MYCN, CCDC160, AMER1, PLS3, COMTD1, ST8SIA6, GCLC, SLC36A1, TMEM207, ZNF771, COL4A5, ZNF274, NT5C3B, MRPS26, LRFN1, GPD1, TBL1Y, EMP3, DLL1, FABP1, BMI1, ZBTB16, PDGFRB, S100P, PTH1R, NPNT, SPIRE1, MORC4, ANTXRL, SLC41A2, EPS8, AASS, GSN, CTSV, ULBP2, IQGAP2, FNDC5, MAP1A, SLCO2A1, SYBU, P2RY6, MOCS1, LPCAT3, CDA, MYO7B, SLC35B3, FAIM, ATP6V1C2, VRTN, RASL10B, PRR15, ZC3H6, ACBD5, BTN3A1, INCA1, VSNL1, CREB3L3, POC1A, TSC22D2, PI3, COL4A4, MAFF, ARL4C, LRRC75A, MAPK8, PLCH2, CA9, MREG, CTSS, PTPRH, TM7SF3, L1CAM, AGTRAP, CHI3L1, DNMT3B, FAM162A, SLCO1A2, C20orf203, DDIT4, DHCR24, TSPAN8, ANXA4, ACAT1, KBTBD8, MUC4, H2BC21, SLC4A8, GCNT2, SKA1, FLOT2, GRK5, GJA1, CALML4, TRIM31, PRSS36, SPRY1, CAPN12, COL16A1, PPFIA4, HEG1, ZNF512B, SLC6A20, MSLN, LZTS3, CDC14B, PLOD2, CAPN6, CCDC102A, NR1D1, MDK, P4HA2, IQSEC3, SLC15A1, PLPP2, GAL3ST4, LIPA, ANOS1, C3orf52, KPNA3, IFI27, MYBL2, BIN1, AOC3, PARPBP, CCDC183, DMBT1, F2R, CADPS2, COL6A1, ANKRD33B, ELP6, PPP1R3G, TTLL3, GIMAP2, LHPP, TTBK1, DNM1, CDH6, ETV7, KIT, TPK1, PODXL, GCNT4, ABAT, SLC2A5, GLRX, GREB1L, HOXA9, GABRA4, SLC11A2, ENO2, ZDHHC14, DUOX2, SSTR3, NAT14, KCND1, H2AC8, C17orf78, RGS19, VGLL1, FRMD6, ERO1A, ARHGAP42, NRP1, SEMA3B, GBP3, OXT, PSEN2, EFCAB5, NAAA, CYP2B6, FXYD3, PCGF5, FABP2, AJM1, MAF, GATB, METTL25, MNMIP1, ITGA5, CDHR5, STC1, YIF1B, EIF2AK4, SHF, LPCAT2, AXIN2, SOCS2, LGALS3BP, LRRC31, GNB3, KCP, ERICH5, PRDM16, UGT2B10, DCHS1, MEOX1, DHRS11, PRSS35, ACOT12, EFEMP2, LPAR5, UROD, ADCY4, PPM1K, WNT6
